Gene lists read by software from the paper's tables and supplementary files (Rummagene). Names were converted to human gene symbols, whatever the organism studied; row order is not kept.

Genes (1800): SRSF7 ERO1B ESS2 HMGXB4 ZNF589 CUX1 TG FAR2 ADA2 AIFM1 NUB1 SHLD2 MEPCE CCL5 RNF216 NIFK TPRG1L SLC6A15 ACTL6B CAPNS1 CEP120 PSME3IP1 ERICH6 CCSER1 AP1S1 PRKN GALNT16 PPP1R27 CALCOCO2 DOP1A HINFP ANKRD49 PPP4R3B ADGRE3 DEF8 HNRNPA1L2 TOR1AIP1 TNFSF12 CEP295NL LARP4B EVC2 NEURL1 NSD2 SRRT ACSL4 TRAP EIF4H CFAP53 ST8SIA5 DRAM1 KDSR HAUS1 GSE1 ACAP3 GJB2 EZR PRIM2 STRIP1 MTPAP DNAAF5 EIF1 G3BP1 ATL2 SLC5A10 SURF1 MTMR14 LTO1 LNPK CIAO1 ST8SIA1 SWAP70 CCNQ SLC44A4 SPC25 LGTN PCDHB13 DYNLT1 QPCTL C1orf146 CFAP44 CDK18 NQO1 ELAPOR2 ARSD SERPINF2 PIMREG ARHGAP35 MVB12B FERMT3 MINK1 RTL5 ZBTB18 NUDT14 ZPR1 RSL24D1 TRAPPC10 MAPK3 RRP1 HTRA1 RIPOR1 RELCH SNAP25 FTH1 HAUS7 RGSL1 KDM7A ATXN7L1 NR5A1 SPART SEPTIN11 FCMR CCHCR1 RLIG1 MOB4 NDUFA6 EXOG TMBIM1 SUCLA2 SIRPG JADE3 ADGRA2 AHSP IFIT1 RBFOX2 CAMSAP2 S1PR2 HNRNPH2 MED1 NEXMIF IGFBP3 KMT2E ZBED11 HACD2 SLC27A1 MECR SMAP2 SPATA31A3 IFT22 KDM6A APOBR MED22 MSRB1 ZNF791 CDK14 PTCD3 MED24 SPEF1 DENND6A RGN ZNF106 POC1A CCL8 ATP6V1G1 SAXO1 PRR5L ST3GAL3 ADGRG1 NAA50 AKT1 LAX1 ACOT13 ZNF619 HAMP CFAP141 ISCA2 ADCYAP1R1 TAB2 ST8SIA6 SPC24 EXD1 CFAP58 BEX1 NDC1 NEMP2 C19orf53 MRPS18A ZKSCAN7 PIK3R3 TECR CELF3 NAA10 HASPIN CTSL PYM1 OOSP1 SCAND3 DNMT1 EFCC1 SYNC PPID GSDMD UBA3 FAM110A CERS3 LIMS1 SVBP MYBL2 RAB29 ZFAND4 BHLHE40 TMX4 PRELID3A NUPR2 SELENOK SELENOM PTGR3 TRDMT1 ITGB2 KAT6A HNRNPC CYB561A3 UIMC1 GPER1 TLR1 CELF2 SFSWAP AMER2 ATP5ME SEC62 ASAP3 ZSCAN26 BEND4 MS4A8 BIRC2 ABCA1 CREB1 HMGN5 RAP1GDS1 STING1 PLPP3 CAVIN1 GPBAR1 SNRNP70 CASTOR1 MFSD2A ZNF324 USF3 FN1 PLD6 STAM ADAM30 IKZF4 AICDA KANK2 BCO2 ERI3 UBE2V2 NDUFAB1 SLX4 ATP5MC1 ADGRF3 TRA2B TRABD NIPAL1 ZNF12 NAXD NOP58 PRMT5 SMARCD2 ROCK2 DXO SNX33 PRKCB ERGIC3 SRSF12 SRSF9 NOD2 INO80 PIGG ANO6 ZBTB43 NELFA GARIN1B PPP1R16B MVB12A NXPE4 SNU13 CDK20 ZNF764 CDK16 SCD CFAP45 CZIB LPAR3 PCGF2 AGFG2 SRPRA SKIC2 SERPINB2 CDHR4 MRC1 TNFSF13B AGAP3 STX1B SOWAHD SRSF2 SIGLEC14 SLC35G2 VPS72 ORC4 ITGA3 RNF112 SLC44A3 GTSF1 IFT57 PTPRR CFDP1 FKBP1B SLC35G1 H2BC12 RAD51B CALHM6 USO1 MSL3 ACER2 RMDN1 CSDE1 KIF20B RCAN1 TNFSF9 PPT1 CTU1 UBTF TOGARAM2 NDUFA5 MPRIP TMEM255A ARPP21 KDM1B CYP2D6 SULT1C2 CENATAC AGGF1 BLOC1S4 MYG1 COQ2 AKAP17A DICER1 CNOT9 PTGR1 ARID4A MOB3B JAML HNRNPF NOP16 EEF1B2 SLC35A2 IFT27 TDO2 SRSF4 UBALD1 DEGS1 CERS6 RNF213 RPS4X BLOC1S6 GOLGA7B MS4A14 MYOF ASZ1 HMGXB3 EXD2 COX20 RTL6 PRR15L IL36RN TMEM150B ZNF85 KAT6B SNRNP200 RAB2A SARS2 KIF5A TMEM35A MTCL1 SEC11A RCAN2 ADPGK GPX4 CASP10 GGT7 DNAJC2 UQCR11 COA3 PSMB9 C5AR1 PPARD JCHAIN TASP1 TUT4 PTDSS1 RTL8C DNAAF4 HNRNPM RPL35 TNFRSF25 AGO1 MSMO1 ATCAY PGAP3 UTP25 TOGARAM1 PEX2 LEPROT GPATCH4 NAA40 SLC11A1 HSP90AB1 GAL SLC35C1 NELFE TMEM150A MINDY1 THBS1 ZSCAN12 TMEM184C CD79A NOPCHAP1 XIAP ORC6 CEP89 EHMT2 FITM1 IRAG1 ZC2HC1C SLC8B1 CYP2E1 EEF1AKMT2 TFIP11 ATXN3 CYBB ACOD1 METTL15 PGGHG C5orf34 SLC16A9 F11 SLC9C2 CD40 SULT1A1 H2AC7 TADA3 ESRP2 ASIC1 DPH5 KAT8 SOCS3 ICE2 CD70 CD247 FAR1 LEAP2 TROAP NSG2 KLRB1 RELA TSPAN7 PCNX3 LRP4 APOL2 TMSB4X GNS P4HTM TPP2 ANO10 DYRK1A SELENOV PALD1 DPP7 VOPP1 CENPC PCED1B ARL15 ATP5F1A MIEF2 CELF5 ADGRB1 METTL21A PHB2 TWF2 KMT2C UBTFL1 ANXA8 ADGRG6 FCGR1A LZTS2 FLT1 METAP1D ETAA1 CNIH4 MANF ZACN SOX9 DHX58 TRMT10A CSTPP1 CEACAM8 UGT2B11 NR2F2 PLIN1 MYMK WIPI1 C6orf136 EIPR1 ESRP1 MAPK9 MOB3C RAET1E TNS1 YJU2 SPDL1 ATP5F1B LRRC14 MOB3A HLA-DMA PCNX1 VCAN BICRA SLCO1A2 CYP26A1 MPC1 RPF2 GJC1 MTARC1 UBE3D LCLAT1 GRK1 CSKMT S100A6 ACTRT3 SLC1A5 TCAF1 GGCT SLC16A2 AGO4 ITPRID2 CFAP107 GUCA1B UGT3A1 UBXN10 SPCS3 SELENOW PTH1R RELT CEP41 CYTH2 ZBTB8A SOBP ALG10B GLYR1 UGGT1 KAT5 MYCBP TENT5C L3MBTL1 KMT5A CWC27 HDHD5 NAA30 DCSTAMP NCEH1 RBP1 IFNL1 MUCL3 CARNS1 TMIGD1 UFD1 PLAAT3 CD101 ACKR1 UBA7 AGFG1 PLPP7 INSYN2A SPAST DDX39A ABHD17B PHLPP2 SUGP1 CYP2B6 BHLHE41 TOR1AIP2 DENND6B ORC1 NPRL2 PBRM1 CDK12 ECSCR MAS1 URGCP NRF1 ACER1 EDC3 SQOR SELENON SLC6A3 BCAM COQ8B APOL1 ANGPTL4 GPR183 NME4 RAB5B ERP44 C14orf132 PDHA1 TBCEL DPH6 TVP23A IRAK2 SKP1 TUT7 NAPRT DROSHA ETV6 CASTOR2 PTGER1 SEPHS2 NADK2 PI3 RFX7 WDR91 SGSM3 RSL1D1 GPN3 DMTN AREG KLHL42 LAMTOR5 PRMT9 ASCL2 BZW2 LHFPL6 YBX3 INSM1 DLGAP5 BOD1L1 PTGR2 MED17 MINDY4 MIA2 SLC16A7 EXOC6 LTAP1 BECN1 NT5C3A ABCB4 RAB4A NSD3 NIPSNAP2 CFD STRADA FAN1 GKN1 LRRIQ3 ADGRL1 PRSS54 FDX2 ZNF627 MICAL3 KIFBP NDUFA13 MRTFA HNRNPDL ST6GAL1 GAS2 POFUT2 MMACHC ATP5MC3 UGT2A3 PRELID1 KISS1R GPATCH1 PJVK POLR2J2 XDH MTERF2 ACKR3 GRK2 TMEM131L RACK1 IP6K2 MROH1 RIPOR3 KDM2B TAF1D ZNF418 SV2A CAVIN4 AKR7A3 SCP2 ECI1 HSPA13 HTR3E SHTN1 TMED10 SF3B6 PDCD5 NRDC ERI1 TREM1 MTFR2 CHORDC1 CRYBG2 RUBCN SYNRG NIPAL2 AIFM2 NT5C3B PI4KB RCAN3 EEF1AKMT1 TMX1 TMA7 MICU3 ABL2 PPP2R3C SREK1 SHPK PCDHB4 SLC4A4 ZNF14 C5orf24 CD200R1 MAP3K19 CPE EGFL8 SUMF1 BORCS8 UBXN1 PLEKHD1 TENM4 PGAP6 IL36A LRRN2 RASA3 ARHGEF26 ZDHHC5 TMEM178A KLHL41 MTAP ZNF560 GAR1 ALG13 KDM4B MACO1 IFNLR1 ZNF37A NR2C2AP SUN2 PSENEN U2SURP ZNF679 RPS6KB1 ATP5PB MTRR SKAP2 SGF29 ARFGAP2 RXYLT1 MICU1 ULBP1 GSDME YY1AP1 CDK17 ESYT1 C7orf57 PPCDC BPIFC SLC6A13 SIKE1 MPEG1 WASHC3 BRIX1 GADD45GIP1 ALDH1A1 P3H1 SCNN1G C19orf12 SNRNP35 ALKAL2 NME9 CMC4 RNPEP RPS6KA5 MMGT1 BUD23 CENPN GPAT4 PARM1 SLC25A53 TRIP12 CLASRP ARHGEF28 ST3GAL1 PLEKHM3 P3H3 TRMT44 FOXS1 MSS51 TAP2 FAM120A IRGC ZNF75D TONSL ILRUN PRRC2A PLA2R1 FMN2 TNXB HCST NOP56 RSPH14 UBE2J1 SLC35D2 SLC16A14 H2BC15 PLPPR2 MCU ACSL1 KMT2A RETREG1 SPECC1 SCARB1 LGALSL PPARA TADA1 FFAR3 FCF1 AHCYL2 NACC1 VIRMA GRAMD2B EEF2 TICAM1 HSPD1 HMOX1 NELFCD FOXO1 SIK2 SRSF6 PAAF1 CTTNBP2 TIMM23 CEP15 RHOXF2 DEPTOR CAPN15 RABEPK CWC25 MINDY2 CAVIN2 UTP14C MAPK1 PCDHB7 DUSP1 ADGRA3 KLHL40 IDO1 SLC49A3 RSPH4A TTPA WRAP73 PIBF1 HLA-DOB PRICKLE3 C11orf71 TAPBPL MMP23B TRIM44 SARAF CELF4 NELFB VSX1 EXOSC6 GUCY1A1 CES4A HACD1 GAPDH PROKR2 WASHC5 SNRPC PRMT1 JCAD GHDC TMEM204 LPAR5 AP2B1 COLGALT1 TMEM94 VSTM2L CLTRN INO80E NAPEPLD FOXE1 D2HGDH PRKCSH NAT14 SLC46A2 BABAM2 EPHX3 DESI1 METTL27 UBALD2 DNAJC27 CDC23 GPRASP1 ZNF773 RETREG3 NSMCE3 ZSCAN21 SLC10A6 ECI2 POR ZNF322 IFTAP NLRP7 CPLANE2 PSMB8 FAM174A ADGRE1 MSL2 HNRNPH3 AKR1C1 C19orf25 CRLF2 ATF6B SLAMF1 CERCAM TCF7L2 CEP112 STN1 C15orf40 NDUFB10 ABHD16A PLOD1 KAT7 DSTYK TARS2 KMT5B EMC6 GSTM4 GATD1 PROCR ATP6V0E1 EIF3G KHDC4 ATP5PD TMEM237 NDUFB4 RAX2 BRCC3 CD300H RBFOX3 IRF9 SNX18 VMP1 SLC9B2 MECOM GREM1 CLCN3 RARRES2 FKBP3 SH3RF3 TYRP1 SNRNP40 MRPL57 TUBB TIE1 ZBTB49 DDA1 NAA16 ZNF420 TRIM39 ASL GJC2 ADGRD1 INO80B AKTIP OSTC LILRA6 PTK2 PPP6R1 VAMP7 TENM1 UNC93A DELE1 ZNF471 S1PR3 SC5D RNF115 TMEM121B CEACAM21 MOB1A LPAR6 DMAC2 CR1L CFAP100 TACO1 TDP2 BLOC1S5 TMEM171 SRSF11 KYAT1 DRC3 GYG1 PGRMC2 POLR2F VASN NDUFB2 MRTFB NDUFB9 MPC2 SERPINE1 ATP5F1E SHFL CIAO2A MTFP1 KCP IL37 NALF2 CYP4F3 IP6K1 TMEM185B NME8 SLC25A6 RTEL1 ATP5MG SINHCAF RIPOR2 ZNF134 HSD17B10 ELOA NUP58 C1QTNF12 IL6 ALYREF SLC5A1 BICRAL FHIP1B TRMT13 DNAH12 CFAP70 CCP110 FYB1 TRAF3IP3 MCRIP1 GSAP TPT1 SEC23B ZNF280B HACD3 RABGEF1 PLEKHO2 CADM1 KNL1 SERPINB1 BZW1 ANXA7 RBSN TRNAU1AP LPAR2 WAPL CYTIP ACP4 UTP4 ZFP69 AGO2 RABL2A PDSS1 SYNM ZNF875 DENND5A BST2 WDR45B SLC35E2B PPP1R37 SRSF3 TMEM167A ZNF354B SUMO3 ATP6V1A SIGLEC6 TMX2 NOP53 GDE1 P2RY1 ELOB ZKSCAN8 SUGP2 KLF11 SAXO2 ZFAND5 ZSCAN31 MYL3 RSRC1 TIMP3 NUDT11 ALDH3A1 CYTH4 CD55 CIAO2B TNS2 MICAL1 AFG1L MAPK7 PYCR3 COPS9 CATSPERD METTL17 PCDHA5 PLIN2 NAA38 UTS2B TF KLRC1 ZNF850 UBXN6 TRMT10B GRK5 TUT1 B4GALNT1 NAA35 IL36G MTREX HDGFL3 CIP2A MICAL2 HYKK CELA1 PMEPA1 C1orf174 CEP95 CRACR2B HACD4 KAT2B DIABLO RHOA PXYLP1 GMNN F11R NR0B1 MAGED4 DRAM2 MRPL55 AVP WASF1 CXCL3 PYURF PLPBP LPXN C18orf21 SOWAHB SLC38A5 KMT5C DYSF MIGA2 C2CD2L UQCRFS1 TCEAL3 CCDC191 ACSBG1 ZNF48 RALGAPA1 ADAP1 TSSK1B RFLNA HGH1 CALHM4 METTL16 SCAF4 MACF1 RAD51D CPTP RCVRN ZNF77 C2orf72 JMJD6 H3-3B BKGD TADA2A DCAF11 TAF1B SRSF1 BAG6 GGT5 TMX3 TMEM217 IGDCC3 FOLH1 CLEC2A SLC25A51 CTDNEP1 PDIA3 WDR77 MCUR1 SCAF8 STK24 HCAR1 HNRNPUL2 PLPP1 AMER3 SRSF5 GCSAM CDK2AP2 ASIC5 PPP6R3 LINS1 LRRC41 PCBP1 ALAS1 DCAF10 MTERF3 EIF3H MYO1C TAB3 CHAMP1 ZMYM4 ATP5MF KDM4A PSMD8 HNRNPA3 CRAMP1 FNDC4 RPF1 C7orf25 TRMT10C MEX3C ZFAND6 ZNF830 POMK SELENOT LZTS3 CLMP CD300LG ATP5F1D SNRNP27 ECHDC1 PTK2B NHP2 MGAT1 EIF3E FBXW10 RTCA NIM1K P2RX6 MS4A12 ADAT2 SERINC2 INTS11 APOBEC3B KDM2A IDO2 TENT5B PAN2 ECPAS CDHR2 TRIM13 PCNX2 PNPLA2 GCN1 SOWAHC RSPH1 SLC2A4 PPOX WASHC1 POLD3 SLC60A2 EIF3A CDC45 IGFLR1 PRIMPOL CES5A TWF1 RNASE13 EDA PRDX6 DNAJC30 CD96 CDC7 MEN1 MCAT WLS CRACR2A TRAFD1 HARS2 SDR42E1 TSPAN17 ELMOD3 NDUFB3 SNX20 WRAP53 SDHAF3 ATP5PF TMEM35B SLC37A4 NPC2 CERS5 GCNA C1orf116 EPHX4 NDUFA12 ATP5IF1 GXYLT1 ACAP2 ZNF160 P3H2 QNG1 CNEP1R1 C1orf198 DCPS DHRS9 CELF1 ITM2C GPANK1 PROKR1 LPCAT4 ORC5 PLIN3 CTCFL STK26 GUF1 MED7 PDE4DIP DMP1 DNAAF8 RBM5 TKFC PTPN11 SHISA5 HEXD ANO9 WASHC4 FKBP9 EIF3I ANKRD40CL DCAF12 SLC75A1 CTSA ZBTB21 RPRD1A SIGLEC12 MARCHF8 ZFP14 SCN2A STEEP1 MRPL17 C8orf33 CARF CIBAR1 NABP1 TCAF2 UCHL5 DUS2 CCSER2 FHIP2B OTULINL PTBP1 NACC2 ACAP1 C6orf120 CD33 GLI1 DRC11 VPS26C COX6A2 PPIP5K1 C2CD4A NLGN4Y BATF EPCAM HNRNPLL TRMT1L ENTR1 CD274 SIRPA F7 TNFSF10 GGACT RANGRF PCED1A RETN NTRK1 ICAM2 PIP4P1 SUPT20H AJUBA PIGY ATP5F1C ZNF577 MROH7 KRTCAP2 EXOC3L1 HNRNPH1 SLC2A12 ZEB2 SMIM43 GRK3 ITIH2 KLF10 LGALS8 LVRN C6orf163 MBOAT7 FAM114A1 RIDA CERS2 GPATCH11 UQCR10 HSFX1 LONP1 SKOR1 NABP2 ATR BASP1 SLC71A1 TRAPPC12 E2F8 TRPC3 SLC60A1 PI4KA ZSCAN25 ITGAM FKBP10 DCAF6 HNRNPK LUC7L3 JPT1 MLST8 CGAS MRPS25 CLVS2 CENPI ATP5MC2 ABRAXAS2 DCAF5 AMER1 TXNDC17 ELP1 S1PR4 DAP3 MESD PIP4P2 CCL3L1 ZNF211 NCAPG2 PCDHGB1 ARHGEF25 TLNRD1 CHMP1A DGCR6 SELENOO DOCK1 PLPP5 CATSPERT TRB HSP90AA1 TMBIM4 KYAT3 ECRG4 CIMIP5 HAUS2 BLVRA KHDC1 ACVR2A GIT2 UGGT2 NAA15 ACER3 JADE2 TPRA1 GIMAP1 SLC6A4 TAB1 JKAMP UBXN4 CDNF TENT5A COP1 PDCD1LG2 SPECC1L MDP1 NHERF2 SHISAL2A CRCP ZNF296 PLPP2 ZNF415 CELF6 MACROD1 AZGP1 MEST ADGRG3 SAG VPS50 OAS1 CLIC4 NOP14 NOP10 SLC71A2 HNRNPUL1 EXOSC4 NAAA MAPK8 AGO3 CD300LD ZCRB1 MTG2 ADGRE2 OTULIN SKA2 ACSS1 GBP7 C11orf16 SMC4 LRRC25 FAM120B SELENBP1 TNFSF4 ADGRF5 CAVIN3 MFN2 SLC1A4 HEY1 ADGRA1 NBL1 UTP3 IFNA1 BORCS5 GLE1 GUCY1B1 SEPTIN7 GPN2 SLC7A13 KDM8 MAPK1IP1L EVA1B ETFRF1 DCAF7 GYPC PCDHB6 PUM3 CYP51A1 MORF4L2 B4GALT1 MED27 PEMT ZRANB3 OGA CFAP95 CPSF4 FCGR2C HNRNPAB ZBTB6 RNASE3 PLA2G10 CHMP1B AIMP2 ELOC GIGYF2 PRMT6 KIRREL1 ZCCHC14 PCDHB16 ADGRB2 THRB ZSCAN30 ZNF250 PLPP6 MTERF4 MUC5AC ADGRV1 EMC3 PLAC8 POU2AF1 GPRASP3 TANGO6 MPZL2 ARFGEF1 ZNF426 PTPA ORC3 CMTR2 IRAK4 GZMH NOB1 MPZL1 TBC1D31 FAM107B CCDC187 ARFGEF3 AK9 PRMT2 KRIT1 TENT4B PHETA1 MAK16 LMF1 NCR1 UBXN2A HAVCR1 PCDHGA11 RWDD4 AKR1E2 TIPE1 MTARC2 SRPK3 ADAP2 PPIP5K2 RPSA CFAP36 DORIP1 ZSCAN16 CLPB CEP83 TNFSF15 FAM234B PHYKPL HSPA9 SMNDC1 NSG1 SNUPN WDR83 MBD3L2 FOXRED1 GPN1 VARS2 AKAP19 PTRH2 MOB1B CD40LG CEP85 FAM234A CYTH3 CALM2 EMC4 MBL2 ANKLE1 E2F7 SLC8A1 GSDMB GSDMA RNF34 CNTRL ARHGEF12 CKM ASAP2 CIAO3 MRE11 NLN INTS6L BOD1 UBXN8 EMC9 NSA2 CACNA1A RLIM EIF4G1 IFFO1 GRAMD2A VWA5A COL26A1 MYPN DCT NT5C PTP4A3 SHISA2 MAN2B1 ZNF549 MTERF1 ADGRF1 LRR1 JDP2 DOLK CSRNP1 OMD MBOAT2 NGF ADGRG5 PHAX IMP3 MTFR1L NECTIN4 HAX1 TBCB ATP2B4 EIF6 PRUNE1 SAT1 CERS4 FCER2 CDK19 RNASE8 FKBP11 SGO2 EID3 SLF1 IL22 C1orf54 C14orf180 IKBIP PPP4R3A CFAP43 MAVS JADE1 CXCL12 CDHR5 MIEF1 CTPS1 QTRT2 CD302 ARHGAP44 SERPING1 EIF3D ABHD17C S1PR5 TSPO FUNDC2 SIGMAR1 F2RL2 ORC2 NSMF PARL MAP3K5 ST3GAL2 ZNF790 ATP2A1 ELANE ASIC3 WDR46 UROS RTL9 LRRC59 NEMF CDKN2B TMBIM6 C1orf52 NDUFC1 EMC2 EPM2A TMEM170A TENT2 HNRNPA2B1 TNFSF18 SNRPA BDH2 INSYN2B NCR3LG1 CFB TMEM208 FURIN SARNP SLC16A13 RSKR NCAPH SAT2 COX6B1 ATP6V1D PRSS8 FBXL2 HAVCR2 ZNF235 KDM3A MATK ST3GAL6 VCPKMT MEA1 KDM5B SULT1B1 SSC4D SPICE1 NEDD4 HNRNPA0 UBXN7 MICU2 APOBEC3A CYB5A SPAM1 CLEC2D FBH1 PGLYRP1 NFKBIZ MEFV EML1 SLC15A2 RLF IRF1 MYO19 ATP6V1F CEACAM6 CDK13 NDUFA3 CXCR5 FFAR2 NXPE3 VAMP8 LLPH MYCL CCNA2 DLK2
Column: 12864_2021_8194_MOESM1_ESM.xls-Sheet2-Unnamed_2

Paper: PMC8650399 (part 2 of 2)
